Paper: PMC13398414
Source: Rummagene, which extracts columns of genes from supplementary tables. Genes are given as human symbols even where the study used another organism, and not in the table's order.

Column: SC-OLF-D6SC03819K-s001.pdf-11-C1; SC-017-D6SC03819K-s001.pdf-11-C1
Genes (10): C12orf57, C2, C3, C4A, C5, C6, C7, C9, PLAC8, SUPT20H

Column: SC-OLF-D6SC03819K-s001.pdf-14-C1; SC-OLF-D6SC03819K-s001.pdf-17-C1; SC-017-D6SC03819K-s001.pdf-14-C1; SC-017-D6SC03819K-s001.pdf-17-C1
Genes (13): BBS9, C12orf57, C2, C3, C4A, C5, C6, C7, C9, NUCLEOLIN, PLAC8, SUPT20H, TBL1XR1

Column: SC-OLF-D6SC03819K-s001.pdf-18-C1; SC-OLF-D6SC03819K-s001.pdf-22-C1; SC-017-D6SC03819K-s001.pdf-18-C1; SC-017-D6SC03819K-s001.pdf-22-C1
Genes (14): BBS9, C12orf57, C2, C3, C4A, C5, C6, C7, C9, NUCLEOLIN, PLAC8, POLR3H, SUPT20H, TBL1XR1

Column: SC-OLF-D6SC03819K-s001.pdf-23-C1; SC-017-D6SC03819K-s001.pdf-23-C1
Genes (13): BBS9, C12orf57, C2, C3, C4A, C5, C6, C7, C9, PLAC8, POLR3H, SUPT20H, TBL1XR1

Column: SC-OLF-D6SC03819K-s001.pdf-26-C1; SC-OLF-D6SC03819K-s001.pdf-29-C1; SC-OLF-D6SC03819K-s001.pdf-31-C1; SC-OLF-D6SC03819K-s001.pdf-32-C1; SC-OLF-D6SC03819K-s001.pdf-33-C1; and 5 more
Genes (12): BBS9, C12orf57, C2, C3, C4A, C5, C6, C7, C9, PLAC8, SUPT20H, TBL1XR1
